Paper: PMC3105160
Source: Rummagene, which extracts columns of genes from supplementary tables. Genes are given as human symbols even where the study used another organism, and not in the table's order.

Column: v1.xml-Table_2-Gene
Genes (7): TNKS, EPHA7, FERMT1, TRIM27, IL23R, NRXN1, BLTP1
